Source: Rummagene, which extracts columns of genes from supplementary tables. Genes are given as human symbols even where the study used another organism, and not in the table's order.

Genes (30): ATP5MC2, ATP5MC3, BTF3, CHCHD2, COX4I1, EEF1A1, EEF1B2, EEF1G, FAU, GAPDH, GSTP1, H3-3A, KRT7, LDHB, MYL12B, NACA, NME2, PFN1, PPIA, PRDX1, PTMA, RACK1, S100A11, S100A6, SERF2, SLC25A5, TPT1, TXN, UBA52, UQCRH
Column: ijbsv21p6649s1.pdf-6-MP1

Genes (30): ATF3, BAG3, BTG2, DNAJA1, DNAJB1, DUSP1, DUSP2, EGR1, FOS, FOSB, FOSL1, HES1, HSPA1A, HSPA1B, HSPA6, IER2, IER3, JUN, JUNB, KLF4, KLF6, KRT17, MAFF, NR4A1, PPP1R15A, SQSTM1, UBC, ZFAND2A, ZFP36, ZSWIM6
Column: ijbsv21p6649s1.pdf-6-MP2

Genes (30): ARID1B, BCAS3, CCSER1, DGKH, EFNA5, EXOC4, EXOC6B, FOXP1, IMMP2L, LPP, LRBA, MAPK10, MECOM, MSI2, NAALADL2, NF1, PARD3, PATJ, PBX1, PLCB1, PLEKHA5, PTK2, PTPRM, RABGAP1L, RAD51B, RERE, SDK1, TANC2, ZBTB20, ZFAND3
Column: ijbsv21p6649s1.pdf-6-MP3

Genes (30): ARL6IP1, ASPM, AURKB, BIRC5, CCNB1, CCNB2, CDC20, CDCA3, CDK1, CDKN3, CENPA, CENPE, CENPF, DLGAP5, H2AZ1, HMGB1, HMGB2, KIF4A, MKI67, NUF2, NUSAP1, PBK, PTTG1, SGO1, STMN1, TOP2A, TPX2, TROAP, TUBA1B, UBE2C
Column: ijbsv21p6649s1.pdf-6-MP4

Genes (30): B2M, CD74, EPSTI1, GBP1, GBP4, HLA-DPA1, HLA-DRA, IDO1, IFI27, IFI30, IFI6, IFIT2, IFIT3, IFITM1, IFITM3, IL32, ISG15, KRT13, KRT5, KRT8, LY6E, MX1, PARP14, PSMB9, PSME2, S100P, STAT1, TNFSF10, UBD, WARS1
Column: ijbsv21p6649s1.pdf-6-MP5

Genes (30): ADIRF, ANXA9, CAPG, CD24, CLIC3, ERP27, GDPD3, HOPX, HPGD, MAL, MUC20, NDRG2, PRR15L, PSCA, RALBP1, RARRES1, S100P, SERF2, SNCG, SPINK1, SPINT1, TACSTD2, TMEM97, UPK1A, UPK1B, UPK2, UPK3A, UQCRQ, VAMP5, VAMP8
Column: ijbsv21p6649s1.pdf-6-MP6

Genes (30): ADM, BHLHE40, BNIP3, BNIP3L, CITED2, CST6, CSTB, DDIT3, EGLN3, EIF1, ENO1, ENO2, ERO1A, FAM162A, FHL2, FTH1, GAPDH, HILPDA, INSIG2, LDHA, MIF, NDRG1, P4HA1, PDK1, PGF, PGK1, PPDPF, SLC2A1, SLC6A8, VEGFA
Column: ijbsv21p6649s1.pdf-6-MP7

Paper: PMC12631105
